Paper: PMC12337709 (part 6 of 9)
Gene lists read by software from the paper's tables and supplementary files (Rummagene). Names were converted to human gene symbols, whatever the organism studied; row order is not kept.

Column: mmc2.xlsx-Cluster_18-Unnamed_1
Genes (558): ABCC5, ABCG1, ABHD12, ABRACL, ACER3, ACO1, ACOD1, ACP2, ACP5, ACSL1, ADAMTSL2, ADAP1, AIF1L, AKIRIN2, AKR1B1, AKR1B10, ALAS1, ALCAM, ALDH2, ALDH3A2, ALDH9A1, ALOX5AP, ANAPC2, ANGPT1, ANKRD9, ANTXR2, ANXA1, ANXA11, ANXA5, AOAH, AP1S2, AP2B1, AP2M1, AP2S1, APLP2, APPL2, ARF4, ARHGDIA, ARHGEF10L, ARHGEF18, ARL4C, ARL5A, ARL6IP1, ARPC1B, ARPC2, ARPC3, ARPC4, ARPC5, ASAH1, ASS1, ATP1A1, ATP1B1, ATP2B1, ATP5ME, ATP6AP1, ATP6AP2, ATP6V0B, ATP6V0C, ATP6V0D1, ATP6V0D2, ATP6V0E1, ATP6V1A, ATP6V1B2, ATP6V1D, ATP6V1E1, ATP7A, ATP8B4, ATXN3, B2M, B3GNT5, BAG3, BASP1, BCAP29, BIRC2, BNIP3, BRD2, BST1, BTG1, BTG2, C11orf16, C1QA, C1QB, C1QC, C1orf116, C3, C4A, CABLES1, CALM2, CAMK2D, CANX, CAPN3, CARD9, CARHSP1, CBFB, CCL4, CCPG1, CCR2, CCR5, CD14, CD1B, CD300LG, CD47, CD63, CD81, CDH2, CDK5RAP1, CDKN1A, CEBPB, CHD7, CHIA, CHN2, CHST13, CITED4, CKB, CLCN7, CLIC2, CLTA, CLU, CMPK2, CMTM3, CMTM6, CMTM7, CNDP2, CNPY3, COMT, COTL1, COX4I1, COX5B, COX6A1, COX7B, COX7C, CPT1A, CREB3, CREB5, CSF1R, CSF3R, CST3, CTSA, CTSB, CTSC, CTSD, CTSH, CTSS, CTSV, CTSZ, CX3CR1, CYB5A, CYBA, CYBB, CYFIP1, CYSLTR2, CYSTM1, CYTH1, DALRD3, DAZAP2, DGKH, DGLUCY, DIO2, DNAJA1, DNAJA4, DNAJB1, DNASE2B, DOCK2, DPP7, DPY19L1, DRAM1, DTX3L, DUSP1, DYNC1I2, ECI2, ECM1, EEPD1, EIF4G2, ENPP3, EPB41L2, EPB41L3, EPSTI1, ERAP1, ERCC6L2, ERLIN2, ERP29, ETV6, EXD3, F10, F13A1, F5, FABP3, FADD, FAM181B, FANCA, FBXL5, FCER1G, FGL2, FHIP1A, FKBP15, FLOT2, FN1, FOS, FOXG1, FRY, FTH1, FUCA2, GAB2, GADD45B, GGH, GINM1, GLA, GLTP, GNAI3, GNG2, GNG5, GNS, GOLIM4, GPR183, GPX1, GRB10, GRB2, GRID1, GSDMA, GSTA2, GSTA3, GSTM2, GUSB, HBEGF, HCLS1, HEBP1, HES1, HIF1A, HIVEP3, HLA-DMA, HRAS, HS6ST1, HSP90AA1, HSP90B1, HSPA2, HSPA4L, HSPA5, HSPA8, HSPB9, HSPD1, HSPH1, HTR7, IFI27L2, IFI30, IFI35, IFIH1, IFIT5, IFITM5, IGSF1, IGSF6, IL10RA, IL13RA1, IL13RA2, IL15, IL18, IL1R2, IL4I1, IL6R, IMPA2, INHBA, IQGAP2, IRAK2, IRF1, IRF7, IRF9, ITGB2, ITGB5, ITM2A, ITSN1, JPT2, JUN, KCNA3, KCNB2, KCNJ2, KCNMB1, KDM7A, KIAA0930, KLF2, KLHL18, LAMP1, LAMP2, LAMP5, LAMTOR5, LAPTM4A, LAPTM5, LCP1, LEPROT, LGALS3, LGALS8, LGMN, LIPA, LONRF3, LPAR6, LPIN2, LRP1, LRP5, LRRC8A, LTA4H, LY6E, LY86, LY96, LYN, LYST, MAP3K1, MAPK12, MAPK14, MAPKAPK2, MARCHF1, MARCKS, MARCKSL1, MCTP2, MECR, MFNG, MGLL, MGST1, MICALL1, MICOS10, MITD1, MITF, MOV10, MPEG1, MPP1, MPZL2, MRAS, MS4A4A, MSN, MST1, MX1, MXI1, MYD88, MYL12B, MYL6, MYO1F, NAGA, NCKAP1L, NCOA4, NDFIP1, NDUFB10, NDUFB4, NDUFB8, NDUFS8, NECAP1, NECAP2, NEK6, NET1, NFAM1, NFE2L2, NFKBIA, NFKBIZ, NINJ1, NMI, NMNAT3, NOS2, NPC2, NRP2, NRROS, NT5C1B, NT5C3A, NT5C3B, NT5M, NUFIP2, NUP188, OASL, OAZ1, OGFR, OSBPL11, OSBPL8, OSTM1, OTUD1, P2RY1, PACSIN2, PANK3, PARP12, PARP9, PDE4B, PDRG1, PDXK, PECAM1, PELI2, PFDN6, PGAM1, PGAP1, PHYHD1, PID1, PIK3C2G, PLA2G4A, PLA2G5, PLBD2, PLEKHA5, PLIN2, PLIN4, PLK3, PLOD1, PLOD2, PLSCR1, PLXNC1, PLXND1, PNPLA4, PPA2, PPDPF, PPP2R5A, PRCP, PRDM1, PRELID1, PRNP, PSAP, PSMA6, PSME1, PSTPIP2, PTAFR, PTP4A3, PTPN6, RAB1B, RAB20, RAB29, RAB3C, RAB7A, RALB, RAMP2, RAP1A, RASGEF1A, RBX1, RGS19, RGS2, RHOA, RHOB, RHOQ, RIN2, RIPK1, RIPK2, RNASE6, RNASEK, RNASET2, RNF111, RNF139, RNF213, RNPEP, RRAGA, RREB1, RSAD2, RUBCNL, S100A11, S100A6, SACS, SAMHD1, SARAF, SDC1, SDC4, SDCBP, SDHB, SEC11C, SEC61B, SEH1L, SEMA3C, SEPTIN14, SEPTIN5, SERPING1, SFRP2, SGMS1, SGSH, SH2D1B, SHISA5, SIK1, SKAP2, SLBP, SLC1A6, SLC25A6, SLC2A6, SLC2A9, SLC30A1, SLC35B2, SLC38A2, SLC45A4, SLC66A1, SLC7A5, SLC8A1, SMCHD1, SMPD1, SMPDL3A, SNX10, SOCS1, SPI1, SPIRE2, SPPL2A, SQSTM1, SRI, ST3GAL6, ST8SIA4, STARD8, STAT1, STAU1, STK40, STON2, STX11, SVIL, TAAR1, TALDO1, TAP2, TAPBP, TASL, TBXAS1, TCIRG1, TET2, TFEC, TGFB1, TGFBI, TGM4, TIMP2, TKTL1, TLE4, TLR4, TLR7, TMBIM1, TMED5, TMEM140, TMEM268, TMEM65, TMSB4X, TNFRSF1A, TNFRSF21, TNFSF15, TNIP1, TNIP2, TNIP3, TOR4A, TPP1, TRANK1, TRIB1, TRIM25, TSPAN12, TSPO, TSTD1, TTYH2, TUBB6, UBB, UBL5, UNC93B1, UQCRB, USP18, USP25, VASP, VCAM1, VCAN, VDAC1, VLDLR, WASF3, WDFY2, WDFY3, XDH, YWHAQ, ZC3H12C, ZC3HAV1, ZDHHC20, ZDHHC3, ZEB2, ZFP36L2, ZNF516, ZNFX1

Column: mmc2.xlsx-Cluster_19-Unnamed_1
Genes (1055): AAK1, ABCB1, ABCC1, ABCC4, ABCE1, ABCG1, ABI2, ABTB3, ACSL3, ACSL4, ACTN1, ADAM33, ADCY7, ADD1, ADD3, ADNP, ADSS2, AEBP2, AFF2, AFG2A, AGPAT4, AGPAT5, AHDC1, AIG1, AKAP13, AKAP9, AKT1, AKTIP, ANAPC10, ANKIB1, ANKRD10, ANKRD17, ANKRD44, ANO5, AP3S2, APBB1IP, ARAP2, ARFGEF1, ARGLU1, ARHGAP15, ARHGAP29, ARHGAP30, ARHGAP45, ARHGEF12, ARHGEF3, ARHGEF6, ARID1A, ARID1B, ARID2, ARID3B, ARID4A, ARID4B, ARID5B, ARL15, ARL6, ARMC8, ARRDC3, ASAP1, ASCC3, ASPH, ASXL2, ATAD2B, ATF2, ATG2A, ATOSA, ATP10A, ATP11B, ATP9B, ATRX, ATXN2, ATXN7, AUTS2, AZI2, B3GNT2, B3GNT5, BABAM2, BACH2, BANP, BATF, BAZ1B, BCAS3, BCAT1, BCL11B, BCL2, BCLAF3, BCOR, BCR, BEND7, BICD2, BICRAL, BIRC6, BLK, BMAL1, BMPR2, BOD1L1, BPTF, BRAF, BRD1, BRD10, BRD9, BRF1, BRSK1, BTBD1, BTBD9, BTG1, C21orf91, C2CD2L, C2CD5, CABIN1, CALCA, CAMK1D, CAMSAP2, CARD11, CARMIL1, CASK, CBLB, CBX3, CCDC126, CCDC171, CCDC6, CCDC66, CCDC88C, CCDC91, CCND2, CCND3, CCNDBP1, CCNT2, CCNY, CCSER2, CD247, CD3D, CD3E, CD44, CD7, CD82, CD8A, CDC14A, CDC42SE2, CDC73, CDIN1, CDK11B, CDK13, CDK14, CDK17, CDK19, CDK5RAP2, CDKAL1, CDKN1B, CDYL2, CEBPZ, CENPC, CEP85L, CFLAR, CHCHD10, CHCHD3, CHD2, CHD4, CHD9, CHM, CHORDC1, CIAO2B, CLASP1, CLCN3, CLEC16A, CLINT1, CLK4, CLNK, CLPTM1L, CMIP, CMSS1, CNOT1, CNOT2, CNOT6, CNOT6L, CNST, CNTRL, COG5, CORO1C, CORO7, CPSF6, CREBBP, CRTC1, CRY1, CSNK1D, CSNK1G2, CSNK2A2, CTBP1, CTDP1, CTDSPL, CUL1, CUL3, CWF19L2, CYFIP2, CYRIB, CYTIP, DAPK1, DAPK2, DARS1, DAZAP1, DCAF6, DCP2, DDRGK1, DDX10, DDX3X, DDX46, DEF6, DENND1B, DESI2, DGKD, DGKH, DGKQ, DGKZ, DHX15, DHX36, DIAPH2, DICER1, DIDO1, DIP2A, DIP2B, DIS3L2, DLGAP4, DNAJB4, DNAJB6, DNAJC1, DNMT3A, DNTTIP2, DOCK11, DOCK2, DOCK8, DOCK9, DOK6, DOP1A, DPF3, DPH6, DPYD, DTNBP1, DUSP10, DUSP16, DYNC1LI2, DYRK1A, EEF1G, EEFSEC, EEIG1, EFR3A, EGLN1, EGR3, EHD3, EHMT1, EIF2AK3, EIF2AK4, EIF3A, EIF3H, EIF3M, EIF4B, EIF4EBP3, EIF4G3, EIPR1, ELF1, ELK3, ELMO1, ELOVL5, EML4, EPC1, ERBIN, ERCC6, ERICH1, ERN1, ERO1B, ESRRG, ESYT1, ESYT2, ETNK1, ETS1, ETS2, EVL, EXOC2, EXOC4, EZR, FAF1, FAM107B, FAM168A, FAM193A, FAM3C, FAM53A, FAR2, FARS2, FAS, FBRSL1, FBXO11, FBXO32, FBXO34, FBXW2, FBXW7, FGD3, FHIT, FKBP5, FLI1, FNBP1, FNBP4, FOXK1, FOXK2, FOXN3, FOXO1, FOXP1, FRYL, FSTL1, FTO, FUBP1, FUT8, FXR1, FYN, FYTTD1, G3BP1, GAB3, GAK, GALC, GALNT2, GALNT7, GARNL3, GARRE1, GATA3, GBF1, GCC2, GCNT4, GFI1, GFOD1, GFPT2, GGA3, GGPS1, GLB1, GLCCI1, GLIPR2, GLUD2, GMDS, GNAI1, GNAL, GNAS, GNB4, GNE, GNL3, GNLY, GPATCH2, GPD1L, GPHN, GPR132, GPR18, GPR65, GRAMD4, GRAP2, GRAPL, GRK2, GRK4, GSAP, GTF2B, HBS1L, HDAC1, HDAC2, HDAC9, HDGFL3, HEATR5A, HEATR5B, HECTD4, HELZ, HERC2, HERC4, HIPK1, HIVEP2, HLCS, HMGCR, HNRNPA2B1, HNRNPAB, HNRNPLL, HNRNPR, HPCAL1, HPS3, HS6ST2, HSF1, HSP90AB1, HTD2, HYCC1, IARS1, IBTK, ICOS, ID2, ID3, IDE, IGFBP3, IKZF1, IKZF2, IKZF3, IL18R1, IL20RA, IL2RB, IL2RG, IL7R, IMMP2L, IMPA2, INO80, INPP4A, INPP4B, INPP5F, IPCEF1, IQGAP3, IRF2, IRF4, ITCH, ITGA1, ITGA4, ITGB1, ITK, ITPKA, ITPKB, ITPR1, ITPRIP, ITSN2, IWS1, JAK1, JAK3, JAKMIP1, JARID2, JPT1, KANSL1, KAT6A, KAT6B, KCNK7, KCNQ5, KDM2B, KDM4B, KDM4C, KIAA1671, KIDINS220, KIF1B, KIF2A, KIF5B, KIFBP, KLF12, KLF13, KLF6, KLHL6, KLHL7, KMT2A, KMT2E, KMT5B, KPNA4, KRAS, KRIT1, KSR1, LBH, LBR, LCORL, LCP2, LDAH, LDB1, LDLRAD4, LEF1, LEMD3, LMBRD1, LNPEP, LONRF2, LPP, LRBA, LRP12, LRPPRC, LRRC8D, LRRFIP1, LUC7L, LUC7L2, LUC7L3, MAD1L1, MADD, MAF, MAMLD1, MAN1A1, MAP2K4, MAP3K2, MAP3K4, MAP3K5, MAP3K7, MAPK3, MAPK8IP3, MAPKAP1, MAPRE2, MARCHF6, MARCHF7, MARK3, MAST4, MATR3, MBOAT1, MBP, MCTP1, MCTP2, MDN1, MED27, MEF2A, METTL14, MFF, MFSD6, MGA, MGAT4A, MGMT, MIB1, MICAL1, MICU2, MIPEP, MKLN1, MLLT10, MMD, MNAT1, MOB2, MPHOSPH8, MRPL1, MRTFA, MT-ATP6, MT-CYB, MT-ND1, MT-ND2, MT-ND3, MT-ND4, MT-ND4L, MT-ND5, MT-ND6, MTA3, MTF2, MTFR2, MTMR1, MTMR10, MTMR3, MTOR, MTPN, MYC, MYCBP2, MYEF2, MYH9, MYO18B, MYO1B, MYO1G, N4BP1, N4BP2, NAA16, NAP1L1, NAP1L4, NAV3, NBEAL2, NCK1, NCOA2, NCOA3, NCOR1, NDE1, NDFIP2, NDRG3, NDST4, NEDD4, NEDD9, NF1, NFAT5, NFATC1, NFATC2, NFATC3, NFILZ, NFKB1, NFX1, NIBAN1, NISCH, NKTR, NLK, NLRC3, NME2, NMT2, NOL9, NOP56, NOP58, NOTCH1, NPAS3, NPM1, NR2C2, NR3C2, NRIP1, NRK, NSD1, NT5DC1, NTAN1, NUCLEOLIN, NUP210, OGT, OLA1, OPA1, OSBPL1A, OSBPL3, OTUD7A, OTULINL, OXCT1, P2RX7, P2RY8, PAG1, PAK1, PAN3, PARG, PARP1, PARP4, PAXBP1, PBX1, PBX3, PCGF3, PCM1, PCMTD1, PCNT, PCNX1, PCNX2, PDCD10, PDE3B, PDE4D, PDE7B, PDPK1, PDS5B, PDSS2, PDZD8, PELI3, PFKP, PHACTR2, PHF14, PHF21A, PHF3, PHIP, PHKB, PHTF2, PI4KA, PICALM, PIK3C2A, PIK3CG, PIK3IP1, PIK3R1, PIK3R6, PIM1, PIP4K2A, PITPNM2, PKN2, PLAGL1, PLCG1, PLCL1, PLCL2, PLEKHA1, PLPP1, PNISR, PNN, POLA1, PPAN, PPAT, PPFIBP1, PPHLN1, PPIL4, PPIP5K2, PPM1A, PPM1B, PPM1H, PPP1CB, PPP1CC, PPP1R12A, PPP1R12B, PPP1R16B, PPP2R2D, PPP2R5A, PPP2R5C, PPP2R5E, PPP3CB, PPP3R1, PPP4R1, PPP6R2, PPP6R3, PREP, PREX1, PRKACB, PRKAR2A, PRKCA, PRKCD, PRKCE, PRKCH, PRKCQ, PRKD1, PRKD3, PRKN, PRKX, PRP4K, PRPSAP2, PRR5, PRRC2B, PRRC2C, PSD3, PSIP1, PSME4, PSPC1, PSTPIP1, PTCH1, PTDSS1, PTEN, PTGER4, PTP4A1, PTPN1, PTPN12, PTPN22, PTPN4, PTPN7, PTPRA, PTPRB, PTPRC, PTRH2, PUM1, PUS10, QTMAN, R3HDM1, RAB27A, RAB2A, RAB43, RAB8B, RABGAP1L, RABGGTB, RABL6, RAD23B, RAD50, RAD51B, RADX, RALGAPA1, RANBP9, RAP1GDS1, RAPGEF2, RASA2, RASA3, RASGRP1, RB1, RB1CC1, RBBP6, RBM10, RBM23, RBM24, RBM26, RBM33, RBM34, RBMXL1, RC3H1, RCN2, RCOR3, REEP3, REPS1, RFC1, RGS9, RHOF, RHOH, RICTOR, RIN3, RIPOR2, RNPC3, ROCK2, RORA, RPL10A, RPL12, RPL13, RPL14, RPL21, RPL22, RPL26L1, RPL27, RPL27A, RPL31, RPL35, RPL35A, RPL36AL, RPL4, RPL5, RPL6, RPL8, RPLP0, RPLP2, RPRD1A, RPS10, RPS11, RPS12, RPS15, RPS15A, RPS16, RPS23, RPS24, RPS28, RPS29, RPS3, RPS3A, RPS6, RPS6KA1, RPS6KA5, RPS6KA6, RPS7, RPS8, RPSA2, RRAS, RSBN1L, RSPRY1, RSRC1, RSRC2, RUNX1, RUNX2, RUNX3, RYBP, S1PR1, SAMSN1, SAP30L, SATB1, SBF1, SCAF11, SCAF8, SCAPER, SCFD1, SCFD2, SCIN, SDK1, SEC23B, SEC62, SEC63, SEMA4D, SENP6, SEPTIN2, SEPTIN6, SEPTIN7, SEPTIN9, SERBP1, SERINC1, SESN1, SETBP1, SETD5, SETX, SF3B1, SFPQ, SFSWAP, SGMS1, SH2D1A, SH2D1B, SH3BGRL, SH3KBP1, SIPA1L1, SKAP1, SKIL, SLA, SLC10A7, SLC12A4, SLC25A24, SLC25A3, SLC25A36, SLC37A4, SLC38A1, SLC38A2, SLC38A6, SLC4A11, SLC9A7, SLC9A8, SLCO3A1, SLK, SLMAP, SLTM, SMAD2, SMAD3, SMAP1, SMARCA2, SMC4, SMG6, SMURF2, SNRK, SON, SOX4, SP3, SPIN1, SPRY2, SPTBN1, SPTY2D1, SREK1, SRGN, SRPK2, SRSF11, SRSF5, SS18, SSBP3, ST6GAL1, ST8SIA1, ST8SIA4, STAG1, STAG2, STAG3, STAP1, STAT4, STAU2, STIM2, STK10, STK11, STK17B, STK24, STK26, STK3, STK38L, STK39, STRBP, STRN, STRN3, STXBP5, SUCLG2, SUDS3, SUMO2, SUN2, SUPT3H, SUSD3, SUSD6, SYNCRIP, SYT14, SYTL1, SYTL3, TAF3, TAGAP, TARP, TASOR, TBK1, TBL1X, TBL1XR1, TCERG1, TCF20, TCF3, TCF7, TCTN3, TDRD3, TEC, TENT5A, TES, TET1, TEX2, TFDP2, TG, TGFBR2, THADA, THEMIS, THOC2, TLK1, TMEM106B, TMEM131, TMEM131L, TMEM135, TMEM185A, TMEM245, TMX3, TNFRSF18, TNFRSF25, TNFSF8, TNIK, TNRC6A, TNRC6B, TNRC6C, TNS3, TOMM70, TOP2B, TOX, TOX2, TPK1, TPP2, TPR, TRA2A, TRAF3IP3, TRAF5, TRAF6, TRAPPC12, TRAPPC8, TRAPPC9, TRERF1, TRIB2, TRIM8, TRPS1, TRRAP, TSHZ2, TSNARE1, TSPAN4, TSPAN5, TTC27, TTC3, TTC39B, TTC7A, TUB, TXK, U2SURP, UBA52, UBAC2, UBAP2, UBASH3A, UBASH3B, UBE2H, UBE2R2, UBE3A, UBE3C, UBR1, UBR2, UBR3, UBTF, UMAD1, UNKL, UPF1, UPF2, URI1, USP22, USP33, USP34, USP45, USP47, USPL1, UTRN, UVSSA, UXS1, VAPB, VAV3, VCL, VPS13A, VPS13B, VPS26A, VRK1, VRK2, VTI1A, WAC, WBP1L, WDR20, WDR43, WDR70, WIPF1, WTAP, WWOX, XCL1, XPO1, XPO6, YBX3, YPEL2, YTHDC1, YWHAH, ZBED4, ZBTB1, ZBTB32, ZBTB38, ZC3H12D, ZC3H15, ZC3H3, ZC3H7B, ZCCHC2, ZMYM2, ZMYND11, ZMYND8, ZNF217, ZNF236, ZNF280D, ZNF407, ZNF462, ZNF518B, ZNF618, ZNF644, ZNF652, ZNF704, ZNRF2, ZSWIM5

Column: mmc2.xlsx-Cluster_20-Unnamed_1
Genes (917): ABCE1, ABHD12, ABI3, ABRACL, ACADL, ACO1, ACO2, ACOX1, ACP1, ACP2, ACP5, ACSF2, ACTB, ACTG1, ADAP2, ADPRH, ADRM1, AHSA1, AIF1L, AIMP1, AKR1A1, AKR1B1, ALDH3A2, ALOX5, AMFR, ANAPC16, ANAPC2, ANKFY1, ANP32B, ANP32E, ANXA6, AP1S2, AP2A2, AP2S1, AP3D1, AP3M1, API5, ARF1, ARF4, ARHGAP18, ARL4A, ARL5A, ARL6IP1, ARL8A, ARL8B, ARPC1A, ARPC2, ARPC3, ARPC4, ARRB1, ARRDC2, ASS1, ATG3, ATIC, ATP11C, ATP5F1B, ATP5F1C, ATP5MC1, ATP5ME, ATP5MG, ATP5MJ, ATP5MK, ATP5PD, ATP5PO, ATP6AP1, ATP6AP2, ATP6V0B, ATP6V0C, ATP6V0D1, ATP6V0D2, ATP6V1B2, ATP6V1C1, ATP6V1D, ATP6V1E1, ATXN3, AZIN1, B2M, BASP1, BCAS2, BCL2L10, BLOC1S1, BNIP3, BOLA3, BRD7, BRIX1, BTF3, BTF3L4, BTG1, BUD31, BZW1, C11orf16, C11orf58, C12orf57, C1QA, C1QB, C1QBP, C1QC, C3, C4A, C5orf15, CACUL1, CACYBP, CALM1, CALM2, CALR, CAP1, CAPRIN1, CAPZA1, CARD9, CASC3, CBX1, CBX3, CCDC152, CCDC93, CCL17, CCL19, CCL26, CCND1, CCNI, CCT2, CCT3, CCT4, CCT5, CCT6A, CCT7, CD274, CD300LG, CD63, CD74, CDC42, CDC50A, CDC5L, CDK2AP2, CDK5RAP1, CDV3, CEBPA, CHCHD1, CHCHD2, CHMP1B, CHMP5, CHMP6, CHPT1, CHURC1, CIB1, CISD2, CLCN5, CLIC2, CLTB, CLTC, CMKLR1, CMPK2, CMTM3, CNBP, CNDP2, CNPY3, COA3, COASY, COMMD1, COMMD2, COMMD4, COMMD8, COMT, COPA, COPB1, COPB2, COPE, COPS9, COTL1, COX17, COX4I1, COX6A1, COX6C, COX7A2L, COX7B, COXFA4, CRIPT, CRNKL1, CSDE1, CSE1L, CSF1R, CSNK2A2, CST3, CTCF, CTSA, CTSB, CTSC, CTSD, CTSH, CTSS, CTSZ, CWC15, CYBA, CYCS, CYFIP1, CYTH1, DAD1, DBI, DBNL, DCLK3, DCTN2, DCTN6, DDA1, DDOST, DDX1, DDX42, DEDD, DEK, DHX29, DNAJA2, DNAJB11, DNAJB2, DNAJC19, DNAJC7, DNAJC8, DNASE2B, DPP7, DPY19L1, DRAP1, DSTN, DUSP23, DYNC1H1, DYNC1I2, DYNC1LI1, DYNLRB1, DYNLT1, EBNA1BP2, ECI2, EDF1, EEF1A1, EEF1B2, EEF1D, EEF2, EFHD1, EIF1AX, EIF1B, EIF2S1, EIF2S2, EIF2S3, EIF3B, EIF3D, EIF3E, EIF3F, EIF3G, EIF3H, EIF3I, EIF3J, EIF3K, EIF3L, EIF3M, EIF4A2, EIF4A3, EIF4B, EIF4G1, EIF4G2, EIF5B, ELOB, ELOC, EMC3, ENOX2, EPRS1, EPSTI1, ERAP1, ERGIC2, ERH, ERLEC1, ERLIN2, ESD, ESYT1, FABP3, FABP7, FADD, FAHD2A, FAM133B, FAM204A, FAM241A, FAM32A, FAM3C, FAM78A, FANCD2, FAP, FBXO45, FCER1G, FERMT1, FGL2, FKBP3, FLII, FLOT2, FOXG1, FTH1, FUBP3, G3BP1, GABARAPL2, GAPDH, GATD3, GDI1, GGH, GHITM, GINM1, GLO1, GLRX5, GLTP, GLYR1, GNG11, GNG2, GNG5, GNPTAB, GNS, GOLM2, GPX1, GPX3, GPX4, GSDMA, GSPT2, GSR, GSTA2, GSTA3, GSTM2, GTF2H5, GUSB, H3-5, HACD3, HADH, HAVCR1, HAX1, HCLS1, HDGF, HDGFL2, HDLBP, HGS, HIGD2A, HINT2, HMGN5, HMOX1, HNRNPA1, HNRNPAB, HNRNPH3, HNRNPR, HRAS, HSBP1, HSP90B1, HSPA9, HSPD1, HYOU1, HYPK, IDH2, IER3IP1, IFI30, IFI35, IFIT5, IFNGR1, IFT20, IK, IL15, IL6R, IMPDH2, IPMK, IPO5, IPO7, ITGA1, ITM2A, ITM2B, ITSN1, JPT2, KARS1, KCNA3, KPNB1, LAMP1, LAMTOR3, LAMTOR5, LAPTM4A, LAPTM5, LARS1, LCP1, LDHB, LEPROT, LGMN, LMF2, LRPAP1, LSM3, LSM5, LY86, LYPLA1, LYSET, M6PR, MAFB, MAGOH, MAIP1, MANF, MAPRE1, MARCKS, MARCKSL1, MARCO, MAT2B, MBD2, MCRIP1, MCRS1, MCTS1, MCUB, MDH2, MECR, MED19, MED28, MED29, MED9, MESD, METAP2, MFSD1, MGAT2, MGST3, MICALL1, MICOS13, MIF, MLEC, MLF2, MMP15, MORF4L2, MPC2, MPEG1, MPHOSPH6, MPZL2, MRAS, MRI1, MRPL12, MRPL13, MRPL14, MRPL16, MRPL2, MRPL23, MRPL24, MRPL27, MRPL28, MRPL33, MRPL36, MRPL40, MRPL51, MRPL54, MRPL9, MRPS11, MRPS14, MRPS15, MRPS17, MRPS21, MRPS25, MRPS26, MRPS33, MRPS6, MRTO4, MS4A4A, MST1, MT4, MTCH2, MTPN, MVB12A, MYL12A, MYL12B, NAAA, NAGA, NAP1L1, NAPEPLD, NARF, NCBP2, NCF4, NCOA4, NDFIP1, NDUFA1, NDUFA10, NDUFA12, NDUFA13, NDUFA2, NDUFA5, NDUFA6, NDUFA8, NDUFAB1, NDUFAF3, NDUFB3, NDUFB4, NDUFB6, NDUFB8, NDUFB9, NDUFC2, NDUFS2, NDUFS3, NDUFS4, NDUFS5, NDUFS6, NDUFS7, NDUFS8, NDUFV1, NDUFV2, NDUFV3, NECAP1, NECAP2, NEDD8, NEU3, NFKB2, NFKBIB, NFU1, NHP2, NIFK, NIPSNAP2, NME2, NMI, NMRK2, NMT1, NONO, NOP53, NPC2, NPL, NR1H3, NSA2, NT5M, NUCLEOLIN, NUDC, NUDT16L1, NUP50, NUP88, NUS1, NUTF2, OAZ1, OPTN, OSTF1, OTUD6A, P2RX4, P4HB, PA2G4, PABPC1, PAFAH1B1, PAIP2B, PAK2, PARK7, PARP1, PARP12, PARP9, PCNP, PDAP1, PDCD5, PDCD6, PDCL3, PDIA3, PDIA4, PDRG1, PEA15, PEF1, PFDN1, PFDN2, PFDN4, PFDN5, PFDN6, PFN2, PGK2, PGLS, PHAX, PHB1, PHB2, PHF5A, PI4KB, PIGBOS1, PIN4, PITPNB, PKLR, PLAU, PLBD2, PLCXD1, PLOD1, PLXNC1, PNRC1, PNRC2, POLR2E, POLR2F, POLR2L, POMP, PPDPF, PPIA, PPIB, PPIG, PPIH, PPIL1, PPP1CA, PPP1R2, PRDX1, PRDX3, PRDX6, PRKAR1A, PRKCB, PRKRIP1, PRPF19, PRPF40A, PRPF6, PRPF8, PSAP, PSMA1, PSMA2, PSMA3, PSMA4, PSMA5, PSMA6, PSMB1, PSMB2, PSMB3, PSMB4, PSMB5, PSMB7, PSMC1, PSMC2, PSMC3, PSMC5, PSMC6, PSMD2, PSMD3, PSMD4, PSMD7, PSMD8, PSME1, PSME3IP1, PTGES3, PTMA, PTP4A2, QPCT, RAB14, RAB1B, RAB29, RAB33A, RAB3IL1, RAB5C, RAC2, RACK1, RAN, RANBP3, RAP1A, RBBP4, RBIS, RBM19, RBX1, RER1, RGS10, RGS18, RHOA, RHOQ, RILPL2, RIN2, RIPK1, RNASEK, RNF114, RNF13, RNF166, RNF20, RNF213, RNH1, RNPEP, ROMO1, RPL10A, RPL11, RPL12, RPL13, RPL14, RPL15, RPL17, RPL18A, RPL19, RPL21, RPL22, RPL22L1, RPL23, RPL24, RPL26L1, RPL27, RPL27A, RPL29, RPL3, RPL30, RPL31, RPL32, RPL34, RPL35, RPL35A, RPL36, RPL36AL, RPL37, RPL37A, RPL38, RPL39L, RPL4, RPL5, RPL6, RPL7, RPL7A, RPL7L1, RPL8, RPL9, RPLP0, RPLP1, RPLP2, RPN1, RPN2, RPS10, RPS11, RPS12, RPS13, RPS14, RPS15, RPS15A, RPS16, RPS17, RPS2, RPS20, RPS21, RPS23, RPS24, RPS26, RPS27A, RPS27L, RPS28, RPS29, RPS3, RPS3A, RPS4Y1, RPS6, RPS7, RPS8, RPSA2, RRAGA, RSL24D1, RTF1, RTF2, RTRAF, SAR1B, SARAF, SAT1, SCAMP1, SCAMP2, SCP2, SCPEP1, SDC4, SDCBP, SDE2, SDHA, SDHAF2, SDHB, SDHC, SDHD, SEC13, SELENOF, SELENOW, SEPTIN2, SEPTIN9, SERBP1, SERINC3, SERPING1, SET, SF3A1, SF3B5, SF3B6, SFT2D1, SGK3, SGSH, SH3BGRL3, SKP1, SLC25A3, SLC25A5, SLC25A6, SLC30A1, SLC35B2, SLC37A4, SLC40A1, SLIRP, SMAP2, SMARCC1, SMARCE1, SMDT1, SMPD1, SNAP23, SNAP29, SNRNP27, SNRPB2, SNRPD1, SNRPD2, SNRPD3, SNRPE, SNRPF, SNRPN, SNX1, SNX12, SNX3, SOD2, SPCS1, SPCS3, SPHK1, SPI1, SPPL2A, SPTSSA, SQSTM1, SRP54, SRPK1, SSB, SSBP1, SSR2, SSR3, STAB1, STAU1, STK17B, STT3A, STX12, SUB1, SUCLG1, SUGT1, SUMO1, SUMO2, SUZ12, SVBP, SYAP1, SYF2, SYNGR3, TALDO1, TANK, TBC1D14, TBCA, TF, TFG, TGFB1, THAP8, THOC7, TIMD4, TIMM13, TIMP2, TM2D2, TMBIM1, TMED5, TMED7, TMEM123, TMEM140, TMEM14C, TMEM183A, TMEM208, TMEM248, TMEM258, TMEM59, TMSB15B, TMSB4X, TMUB1, TNFRSF21, TOMM20, TOMM22, TOMM40L, TOMM5, TOMM7, TOMM70, TOP1, TPD52L2, TPI1, TPP1, TPT1, TRIM25, TRPC4AP, TSPAN3, TSPO, TST, TTLL12, TTYH2, TUBA1A, TUBB6, TWF2, TXN, TXNL1, UBA52, UBALD2, UBB, UBE2B, UBE2D2, UBE2D3, UBE2G1, UBE2G2, UBE2L3, UBE2N, UBFD1, UBQLN4, UBR7, UBXN4, UFM1, UQCC5, UQCR10, UQCR11, UQCRB, UQCRC1, UQCRC2, UQCRFS1, UQCRQ, URM1, USP8, VAMP3, VAPA, VASP, VCAM1, VCP, VCPIP1, VDAC1, VDAC2, VPS29, VPS35, VPS4A, VPS72, VTI1B, WASHC2C, WDR82, YAF2, YBX1, YIPF3, YWHAB, YWHAE, YWHAQ, ZC3H15, ZCRB1, ZDHHC3, ZFYVE21, ZMAT2, ZMIZ2, ZNF207, ZNF593

Column: mmc2.xlsx-Cluster_21-Unnamed_1
Genes (834): A4GALT, ABCB1, ABCC4, ABHD6, ABI2, ABI3, ABR, ABTB2, ACTB, ACTR2, ACTR3, ADA, ADAM10, ADAM33, ADGRG5, ADRB2, ADSS2, AFF2, AFF4, AFG2A, AFG3L2, AFTPH, AGPAT3, AGPAT4, AHCTF1, AIF1L, AIMP1, AKAP13, AKAP17A, ALS2CL, ANKRD10, ANKRD11, ANKRD13A, ANKRD17, ANKRD44, ANKRD52, ANKRD6, ANO4, ANTXR2, AP1S2, APBB1IP, APLP2, ARB2A, ARF6, ARGLU1, ARHGAP1, ARHGAP18, ARHGAP20, ARHGAP22, ARHGAP27, ARHGAP28, ARHGEF26, ARHGEF7, ARID2, ARID4A, ARID4B, ARIH1, ARL8A, ARPC1B, ATF4, ATF7IP, ATG101, ATL2, ATP1B3, ATP2A3, ATP2B4, ATP7A, ATP8A1, ATRX, ATXN7L1, B3GNT4, BACH1, BAIAP2, BANK1, BAZ1A, BCAS2, BCL11A, BCL2L10, BCL6, BEND5, BFSP1, BIN1, BLK, BLOC1S6, BMS1, BOK, BORCS6, BRAF, BRD2, BRF1, BTBD6, BTG2, C1GALT1, C1orf198, C21orf91, C2CD5, C5AR1, C9orf72, CAB39L, CADM1, CADPS2, CAMK2D, CAPRIN1, CAPZA2, CARHSP1, CASK, CAT, CCDC12, CCDC126, CCDC146, CCDC25, CCDC6, CCDC82, CCL4, CCND1, CCND2, CCNG2, CCNL1, CCNY, CCSER1, CD74, CD86, CDC14B, CDC42EP3, CDK5RAP1, CDK5RAP2, CDYL2, CELF1, CELF2, CEP170, CEP83, CFLAR, CHD4, CHN2, CHST15, CHUK, CIAO3, CIB2, CLASP1, CLASP2, CLEC16A, CMIP, CMTM4, CNKSR2, CNNM2, CNOT8, CNOT9, CNRIP1, COIL, COPS2, CORO1C, COX7A2, CPEB2, CPEB3, CPM, CPNE8, CRAMP1, CRAT, CREB3L2, CROT, CSF2RA, CSNK1D, CSRNP1, CSRP2, CST7, CTSA, CTSZ, CTTNBP2NL, CUL5, CWC22, CYFIP2, CYRIA, CYTH4, CYTIP, DAPK1, DAPP1, DBI, DBNL, DCAF1, DCLK3, DCP2, DDX11, DDX17, DDX6, DDX60, DEDD, DENND1B, DENND5A, DERA, DERL3, DGCR6, DGKD, DHRSX, DIAPH2, DIDO1, DIP2B, DIS3L, DISC1, DLG3, DMXL1, DNAAF9, DNAJB14, DNASE1L3, DOCK11, DOCK3, DOCK5, DOCK7, DOCK8, DOCK9, DOK1, DPY19L1, DPY19L4, DROSHA, DUSP5, DYNLT1, ECPAS, EDEM1, EFHD1, EFL1, EGR1, EGR3, EIF5, EIF5B, ELMO1, ELOVL5, ENTPD1, EPM2A, ERP29, ETV5, ETV6, EVI5, EXT1, EZH2, FAM117B, FAM135A, FAM78A, FAR1, FARP1, FBH1, FBP1, FBXL2, FBXL22, FBXO33, FBXW11, FBXW7, FEM1C, FER, FGD4, FGD6, FGFR3, FGL2, FHIT, FIGNL2, FLT3, FNBP1, FNBP4, FOS, FOXK2, FOXP1, FTO, FUBP1, G3BP2, GADD45B, GALNT12, GAPVD1, GAS7, GATD3, GCC2, GDAP2, GIT2, GLB1, GLIPR2, GLS2, GM2A, GMDS, GNA12, GNA13, GNAQ, GNAS, GNE, GNG2, GNL2, GNPAT, GNS, GPAM, GPC4, GPC5, GPD2, GPR132, GPR137B, GPR157, GPR18, GPR183, GPR34, GPR65, GRAMD2B, GSN, GSPT2, HABP4, HAGHL, HAVCR1, HCLS1, HDAC2, HDAC4, HDX, HECTD1, HERC1, HES4, HEXB, HIC1, HIC2, HIPK3, HIVEP3, HK2, HLA-DMA, HMGCS1, HMGN5, HNRNPA2B1, HNRNPLL, HNRNPM, HNRNPU, HOMER3, HP1BP3, HPGD, HPS3, HPS5, HS6ST2, HSPA4, HTR7, HUNK, ICOSLG, ID2, IDE, IFI30, IFNGR1, IFRD1, IGSF6, IL10RA, IL10RB, IL18, IL21R, ILRUN, ING1, INPP5A, INPP5D, INSIG2, IRF8, ITPRID2, ITSN2, JADE2, JADE3, JAK1, JAK2, JARID2, JDP2, JUND, KAT2B, KCNA3, KCNJ5, KCNK13, KCNK17, KDM4C, KDM7A, KIAA0232, KIF5C, KLC1, KLF7, KLHL2, KLHL9, KMT2C, KXD1, LACC1, LAMTOR3, LCORL, LCP1, LDLRAD4, LGALS2, LHFPL1, LIMK1, LIN7C, LITAF, LMBRD1, LMF1, LMF2, LPAR3, LPCAT1, LPP, LRATD1, LRCH1, LRP12, LRRC8D, LRRK1, LSM14A, LSMEM1, LUC7L2, LYST, MAGI1, MAML3, MAMLD1, MAN1A2, MAN2A1, MAP3K14, MAP3K2, MAP3K8, MAP4K3, MAP4K5, MAPRE1, MARCKS, MATK, MBD5, MBNL1, MCTP1, MDM2, MEF2A, MESD, MGAT3, MGST2, MGST3, MICAL2, MID1IP1, MINDY3, MMGT1, MNAT1, MOB1B, MOCOS, MPEG1, MPP7, MPRIP, MRPS27, MRTFA, MSL2, MT-ATP6, MT-ND3, MT-ND6, MTMR10, MTOR, MYO18B, MYO9B, NAAA, NAV3, NBEAL1, NBEAL2, NCALD, NCBP3, NCOA1, NCOA7, NCOR2, NDEL1, NEDD4L, NEK7, NET1, NF1, NFATC3, NFKB1, NFKBIA, NIBAN1, NKAIN3, NNT, NPAS2, NR1D2, NR4A2, NR4A3, NRP1, NSF, NSMAF, NT5E, NUDT14, NUFIP2, NUP153, OMG, OSBPL9, OTOA, P2RY2, P4HA1, PABPC1, PACS2, PAK2, PAK3, PALLD, PALM2AKAP2, PAN3, PAPPA, PARD3B, PARP4, PARVG, PCF11, PCSK7, PDCD4, PDPK1, PER2, PGGT1B, PGRMC2, PHACTR2, PHACTR4, PHIP, PICALM, PIK3CB, PIK3CG, PIK3R1, PIK3R5, PIM1, PITPNA, PKIG, PKN2, PLA2G15, PLAU, PLBD1, PLCB2, PLCXD1, PLD4, PLEKHA5, PLEKHG1, PLEKHO2, PLXNC1, PM20D1, PMAIP1, PMS2, PNN, PNRC1, POC1B, POLR2L, PPFIBP2, PPIF, PPM1E, PPM1H, PPM1J, PPM1K, PPP1R12A, PPP1R21, PPP2R2C, PPP3CA, PPP6R2, PPT1, PRDM2, PRKACB, PRKAG2, PRKAR2A, PRKCB, PRKX, PRMT2IP, PRP4K, PSAP, PSEN2, PTDSS1, PTEN, PTGER4, PTK2, PTMA, PTPN1, PTPN2, PTPN22, PTPN4, PTPRC, PTPRE, PWWP2B, QTMAN, RAB10, RAB11A, RAB11FIP4, RAB30, RAB3IL1, RAB41, RAB6A, RAB7A, RAB8B, RALGAPA2, RAP1A, RAP1GDS1, RAPGEF1, RAPGEF2, RASGEF1A, RASGRP3, RASSF5, RBIS, RBMXL1, RBPJ, RBSN, RCL1, RDX, REL, RELCH, REPS1, RERE, REV1, REV3L, REXO2, RFTN1, RFTN2, RFX5, RGS12, RGS3, RHOH, RIC8B, RNF144B, RNF145, RNF146, RNF150, RNF216, RNF217, RNF220, RNF223, ROCK1, RP2, RPN2, RPS27L, RPS6KA3, RPS6KA5, RPS6KA6, RPSA2, RRAGA, RRAGD, RSBN1L, RSL1D1, RUBCNL, RUFY4, RUNX1, RUNX3, RWDD4, RYK, SAMD12, SAMTOR, SATB1, SBNO1, SCAF4, SCIN, SCPEP1, SDC2, SDC4, SDE2, SDHC, SDK1, SEC14L5, SEC23B, SEC24B, SEH1L, SEL1L, SEMA4D, SEMA7A, SEPTIN2, SERTAD2, SESTD1, SETD2, SETD3, SF3B5, SGCD, SGK1, SGK3, SH2B2, SH3BGRL3, SH3BP1, SH3KBP1, SH3PXD2A, SHOC2, SHTN1, SINHCAF, SKI, SLC1A4, SLC22A16, SLC24A4, SLC25A22, SLC25A25, SLC2A13, SLC30A4, SLC38A1, SLC39A10, SLC39A6, SLC41A1, SLC44A1, SLC6A6, SLC9A6, SLC9A7, SLCO3A1, SMAP1, SMAP2, SMARCC1, SMOC2, SMPD3, SMURF1, SNAP91, SNN, SNTA1, SNX1, SNX21, SNX22, SNX32, SON, SPAG9, SPECC1, SPOPL, SS18, SSBP2, ST3GAL2, ST6GAL1, ST8SIA4, STAP1, STIM2, STK3, STK38, STRAP, STX2, STX7, STX8, STXBP6, SULF2, SUSD6, SVBP, SYNGR3, SYPL2, SZT2, TAB2, TAF15, TAOK3, TAX1BP1, TBC1D8, TBC1D9, TBCE, TBL1X, TCF12, TCF20, TECPR1, TENM3, TENT5A, TET2, TGFB1, TGFBI, TGFBRAP1, THRAP3, TIAM1, TIMD4, TLE5, TLR7, TMED5, TMED8, TMEM119, TMEM120A, TMEM150C, TMEM181, TMEM201, TMSB15B, TMSB4X, TMTC2, TMTC4, TNFAIP3, TNFAIP8, TNIP2, TNNT3, TNPO1, TNRC18, TOB1, TOP1, TOR1AIP1, TP53INP1, TPCN2, TPD52L2, TRABD, TRAF1, TRAF3, TRAF5, TRAPPC11, TRERF1, TRIB2, TRIM41, TRIO, TRMU, TSC22D1, TSC22D4, TSNARE1, TSPAN18, TSPAN4, TTLL5, TUBB6, TXLNG, TXNDC11, TXNL1, UBAP1, UBE2E1, UBE2J1, UBE2R2, UBE3A, UBL3, UBN1, UBQLN1, UGCG, UPRT, UQCRQ, URM1, USP10, USP18, USP20, USP22, USP3, USP33, USP49, UVRAG, UVSSA, VASH1, VCAM1, VIPR1, VKORC1L1, VPS39, VPS50, VPS54, WAC, WASHC5, WASL, WDFY4, WDR1, WDR20, WDR7, WDR91, WNK1, XCR1, YEATS2, YTHDC2, YWHAG, ZBTB10, ZBTB46, ZC2HC1A, ZC3H12C, ZC3H7A, ZCCHC10, ZCCHC7, ZDHHC17, ZDHHC8, ZEB1, ZFP36L1, ZFYVE26, ZHX1, ZNF366, ZNF385B, ZNF644, ZNF704, ZNF710, ZNF827

Column: mmc2.xlsx-Cluster_22-Unnamed_1
Genes (522): ACAD9, ACBD3, ADK, AK1, ALDH18A1, ALG12, ALG2, ANKRD12, ANKRD28, ANKRD44, AP1S1, AP1S2, ARFGAP3, ARFGEF3, ARHGAP11B, ARHGAP39, ARID3A, ARL1, ASNS, ASXL2, ATF4, ATP10A, ATP5F1B, ATP5F1D, ATP5F1E, ATP5MC1, ATP5MC3, ATP5MF, ATP5MG, ATP5MJ, ATP5MK, ATP5PB, ATP5PD, ATP5PF, ATP5PO, AUP1, B3GAT3, B4GALT4, BCL2, BEND7, BET1, BHLHA15, BHLHE41, BIK, BIRC6, BLVRA, BMP6, BMPR2, BPNT2, BTAF1, CALR, CALU, CASK, CCDC134, CCDC186, CCDC80, CCPG1, CCR5, CD79B, CDH11, CDK14, CDK5RAP2, CDK5RAP3, CETN3, CHAC1, CHCHD2, CHMP2B, CHST6, CKAP4, CNIH4, CNOT1, CNPY3, CNTNAP1, COPB2, COPE, COPS7A, COPZ1, COX4I1, COX5A, COX5B, COX6A1, COX6C, COX7A2, COX7B, COX7C, COXFA4, CPEB3, CPNE4, CREB3L2, CRELD2, CRIP1, CYCS, DAD1, DAP, DBI, DCUN1D5, DDOST, DDRGK1, DECR1, DENND5B, DERL1, DERL3, DGKD, DIS3L2, DKK2, DNAJB11, DNAJB9, DNAJC3, DPM2, DST, DUSP12, DUSP5, E2F5, EAF2, EDAR, EDEM1, EDEM3, EEF1A1, EEF1B2, EEF1D, EEF1G, EGR1, EIF1, EIF2AK3, EIF3F, EIF3K, EIF5A2, ELL, ELOA, ELOB, ELOF1, EMC3, EMC6, ERGIC1, ERLEC1, ERN2, ERO1A, ERP29, ESYT1, ETFA, EZR, FAM114A1, FAM117A, FAM184A, FAM185A, FAM222B, FAM3C, FARP2, FARSA, FICD, FKBP11, FKBP14, FKBP7, FUCA1, GABRR2, GFPT1, GFPT2, GMDS, GMPPB, GOLGB1, GOLIM4, GOLT1B, GORASP2, GPR68, GPRIN3, GRAMD4, GRK5, GTF2B, GTF3C6, GXYLT2, H3-3B, HDAC9, HDDC2, HDGFL3, HDLBP, HERPUD1, HM13, HMGN1, HSP90B1, HSPA13, HSPA5, HYOU1, HYPK, IDH2, IER3IP1, IGLL1, IKBIP, IL20RA, IRAG2, IRF4, ITPKA, JAGN1, JAKMIP2, JCHAIN, JUND, KCNG2, KCNIP1, KCNK7, KCNMB1, KDELR2, KDSR, KLHDC4, LEPROTL1, LMAN1L, LMAN2, LNX1, LRRC59, LRRC8B, LRRN1, MACO1, MAN1A1, MAN2A1, MANF, MAPK9, MARCHF5, MBOAT1, MBP, MCFD2, MDM4, MED29, MEF2B, MEF2C, MGAT2, MIA3, MICOS13, MMAA, MOSPD1, MPC1L, MRPL32, MRPS12, MRPS14, MRPS15, MRPS21, MSI2, MT-CYB, MT-ND2, MT-ND4, MT-ND6, MTMR8, MTURN, MYBL2, MYCBP, MYO3B, MYO5C, MZB1, NATD1, NBAS, NCALD, NDUFA1, NDUFA12, NDUFA13, NDUFA5, NDUFA6, NDUFA8, NDUFB10, NDUFB2, NDUFB4, NDUFB5, NDUFB6, NDUFC2, NDUFS5, NDUFS6, NDUFV2, NEU3, NFATC1, NIBAN1, NME2, NMRK2, NT5C2, NUCB2, NUDT16L1, NUS1, OAT, ORC1, ORC3, OXCT1, P4HB, PABIR3, PAPSS1, PDCD4, PDE4D, PDE5A, PDE7B, PDGFB, PDIA3, PDIA4, PDIA5, PDIA6, PGRMC2, PHTF2, PIGX, PIM1, PITHD1, PITPNM3, PLAGL1, POLB, POLE2, POU2AF1, PPA1, PPIA, PPIB, PRDM1, PRDX4, PRODH, PRR18, PRR5, PSMB5, PTPN21, PTPRJ, PYCR1, RAB39B, RAB43, RACK1, RBMS1, REEP5, RER1, REXO1, RFX3, RGCC, RNASEK, RNF152, RNF223, ROMO1, RPL10A, RPL11, RPL12, RPL13, RPL14, RPL15, RPL17, RPL18A, RPL19, RPL21, RPL22, RPL22L1, RPL23, RPL24, RPL26L1, RPL27, RPL27A, RPL29, RPL3, RPL30, RPL31, RPL32, RPL34, RPL35, RPL35A, RPL36, RPL36AL, RPL37, RPL37A, RPL38, RPL39L, RPL4, RPL6, RPL7, RPL7A, RPL8, RPL9, RPLP0, RPLP1, RPLP2, RPN1, RPN2, RPS10, RPS11, RPS12, RPS13, RPS14, RPS15, RPS15A, RPS16, RPS17, RPS2, RPS21, RPS23, RPS24, RPS26, RPS27A, RPS28, RPS29, RPS3, RPS3A, RPS4Y1, RPS6, RPS7, RPS8, RRBP1, SARS1, SCCPDH, SCFD1, SCFD2, SDF2, SDF2L1, SEC11C, SEC13, SEC22A, SEC24D, SEC31A, SEC61A1, SEC61B, SEC61G, SEC62, SEC63, SEL1L, SEL1L3, SELENOF, SELENOK, SELENOM, SELENOS, SEPTIN2, SERF2, SERP1, SGMS2, SH2D6, SIAH2, SIL1, SLC23A1, SLC25A3, SLC25A5, SLC30A7, SLC33A1, SLC35B1, SLC35E3, SLC37A4, SLC66A3, SMAD1, SMARCA1, SNX17, SNX29, SP3, SPAG6, SPATA7, SPCS1, SPCS3, SPOCK2, SPTY2D1, SRM, SRP19, SRP54, SRP68, SRP9, SRPRA, SRPRB, SRSF5, SSR1, SSR2, SSR3, ST3GAL1, ST6GALNAC4, ST7, STAG1, STAMBPL1, STT3A, SUCO, TARS1, TBL2, TCEA1, TCF3, TDG, TDP1, TEDC1, TENT5C, TIMM13, TIPARP, TM9SF2, TMCC3, TMED2, TMED3, TMED7, TMEM208, TMEM214, TMEM242, TMEM258, TMEM263, TMEM39A, TMEM43, TMEM87A, TMEM97, TMUB1, TNFRSF13B, TOMM20, TOMM7, TPST2, TPT1, TRABD, TRAM1L1, TSPAN5, TVP23B, TXNDC11, TXNDC5, UAP1L1, UBA5, UBA52, UBB, UBE2H, UBE2J1, UBE2O, UBFD1, UEVLD, UFC1, UFL1, UFM1, UQCR11, UQCRFS1, UQCRHL, UQCRQ, URM1, UST, UTP3, VAV2, VPS13D, VPS37B, WIPI1, XBP1, YEATS2, YIF1B, YIPF5, ZCCHC24, ZNF706, ZNRF1
